Paper: PMC5980780
Gene lists read by software from the paper's tables and supplementary files (Rummagene). Names were converted to human gene symbols, whatever the organism studied; row order is not kept.

Column: v1.xml-Table_2-Marker
Genes (10): AFP, CD24, CD34, CD44, ITGA6, ITGB1, KIT, KRT19, PROM1, THY1
